Source: Rummagene, which extracts columns of genes from supplementary tables. Genes are given as human symbols even where the study used another organism, and not in the table's order.

Genes (16): ARHGAP28, ARHGEF16, ATP5MK, BFSP1, C1QTNF7, CXCR4, IRX2, LENG1, MAP3K15, NLGN4Y, PRKAR2B, PRSS27, RAPGEF4, RGS4, TMEM37, ZNF396
Column: SRCM2012-639038.nxml--Gene_symbol
Caption: of primary samples. The top-20 gene list based on the d-value is shown in **Table 4**  Top-20 genes identified by SAM analysis as differentially expressed in the comparison of primary samples from patients who developed metastases and those who did notCXCR4LOC339903TMEM37MAP3K15BFSP1DKFZp586C0721hCG1820791IRX2NLGN4YC1QTNF7ARHGAP28PRKAR2BRAPGEF4LOC441340RGS4ZNF396PRSS27USMG5LENG1ARHGEF16

Paper: PMC3324929
